Paper: PMC11565112
Gene lists read by software from the paper's tables and supplementary files (Rummagene). Names were converted to human gene symbols, whatever the organism studied; row order is not kept.

Column: jgo-15-05-2286-supplementary.pdf-0-Genes
Genes (8): CP, DLGAP5, EREG, GALNT5, LAMA3, MET, PADI1, SACK1A
